Paper: PMC9217624
Gene lists read by software from the paper's tables and supplementary files (Rummagene). Names were converted to human gene symbols, whatever the organism studied; row order is not kept.

Column: OMCL2022-4802338.nxml--Target_miRNA
Caption: circRNAs and their key target metabolism-associated proteins involved in LC metabolism are summarized in **Table 1**  List of lncRNAs and circRNAs that participate in lung cancer metabolic reprogrammingmiR-150-5pGLUT3HK2HK2, LDHAHK2, LDHA, PDK1HDGFPKM2PKM2, HIF-1αLDHBLDHAHIF-1αc-MycKRASSALL4PDK4KLF4ENO1ABCE1PDE2ATXNIPFOXM1FOXR2METTL3YY1CCND2SOCS2ADAM10—FAS, ACC1, ACOX1, PDK1, CD36, VEGFA, and PI3K/AKT/mTOR signaling pathwaymiR-126SLC1A5SLC7A5GOT1GOT2
Genes (27): PDK4 CCND2 SLC1A5 PKM METTL3 LDHB TXNIP SLC7A5 SLC2A3 FOXR2 SETD2 HDGF ADAM10 ABCE1 ENO1 SALL4 GOT1 YY1 PDE2A SOCS2 GOT2 KRAS KLF4 HK2 LDHA MYC FOXM1
